Paper: PMC9903716 (part 2 of 2)
Gene lists read by software from the paper's tables and supplementary files (Rummagene). Names were converted to human gene symbols, whatever the organism studied; row order is not kept.

Column: mmc21.xlsx-Table_S20_PoPs_top1pct_gene-Unnamed_1
Genes (1732): AADAT, AASS, ABCA1, ABCA13, ABCA9, ABCB1, ABCC9, ABCG1, ABCG2, ABCG5, ABHD2, ABI2, ABI3BP, ABL1, ABL2, ABLIM1, ACADVL, ACD, ACE, ACKR3, ACOX1, ACP5, ACSL5, ACTA1, ACTB, ACTN1, ACTN4, ACVR1B, ACVR2B, ACVRL1, ADAM10, ADAM23, ADAMTS1, ADAMTS20, ADAMTS3, ADAMTS4, ADARB2, ADCY3, ADCY5, ADCY7, ADCY8, ADCY9, ADD1, ADD2, ADGRG6, ADIPOQ, ADORA2B, ADRA1B, ADRB1, ADRB2, AEBP1, AGFG2, AGR2, AGT, AGTR1, AHR, AKAP1, AKT1, ALB, ALCAM, ALDH1A2, ALDH1A3, ALOX12, ALOX5AP, AMBP, AMFR, AMHR2, AMIGO2, ANGPT1, ANGPTL4, ANK3, ANKRD36C, ANO1, ANTXR2, ANXA2, AOAH, AP2S1, AP3M2, APC, APH1A, APLP1, APOA1, APOA2, APOA5, APOB, APOBEC3C, APOC1, APOC3, APOD, APOE, APOM, APP, APRT, AQP1, ARAP1, ARAP3, ARG1, ARHGAP15, ARHGAP24, ARHGAP27, ARHGAP29, ARHGAP35, ARHGEF16, ARHGEF2, ARID3A, ARID5B, ARL17B, ARL3, ARPC1B, ARPC5L, ARPP21, ARRDC3, ARSB, ASH2L, ASS1, ATM, ATP1A1, ATP1A3, ATP1B1, ATP2A3, ATP2B4, ATP5F1B, ATP5MC1, ATP5MC2, ATP5ME, ATP5MF, ATP6V1C2, ATRN, AUTS2, AZGP1, B3GALT2, B3GAT3, B4GALT1, BACH2, BAD, BAG3, BAK1, BANK1, BARX2, BASP1, BATF, BAX, BBC3, BCAM, BCAR3, BCL11A, BCL11B, BCL2, BCL2L1, BCL6, BCR, BDKRB2, BDNF, BHLHE22, BHLHE40, BHLHE41, BHMT, BICC1, BIN2, BIRC2, BIRC3, BLK, BLNK, BLVRB, BMP2, BMP2K, BMP4, BMPR1A, BMPR1B, BMPR2, BPTF, BRAP, BRCA1, BRCA2, BRINP3, BSG, BTG1, BTG2, BTLA, BTRC, C16orf89, C1QA, C1QB, C1QBP, C1QC, C1QTNF7, C2, C3, C7, CA4, CACNA1A, CACNA1E, CACNA2D2, CADM1, CALD1, CALM1, CALML3, CALML4, CALR, CAMK2A, CAMK2N1, CAMK4, CANX, CARD11, CARHSP1, CARM1, CARMIL1, CARTPT, CASP3, CASP8, CAV1, CAV3, CBL, CBX1, CBX3, CCBE1, CCDC141, CCDC3, CCDC39, CCK, CCKBR, CCL19, CCL2, CCL8, CCN1, CCNB1, CCND1, CCND2, CCNE1, CCNO, CCR2, CCR4, CCR6, CCR7, CD160, CD19, CD1C, CD2, CD226, CD247, CD27, CD28, CD300C, CD300E, CD300LF, CD36, CD3D, CD3E, CD3G, CD4, CD40, CD44, CD47, CD63, CD68, CD7, CD72, CD74, CD79A, CD81, CD82, CD83, CD86, CD8A, CD9, CDC14B, CDC20, CDC42, CDC42EP1, CDH11, CDH13, CDH23, CDH5, CDH8, CDK1, CDK2, CDK4, CDK5R1, CDK6, CDK9, CDKN1A, CDKN1B, CDKN1C, CDKN2A, CDKN2C, CEBPA, CEBPB, CEBPD, CELF2, CELSR1, CFD, CFH, CFI, CFTR, CGNL1, CH25H, CHD3, CHD4, CHD7, CHN1, CHN2, CHRM1, CHRM3, CHRNA1, CHRNA2, CHRNA3, CHRNA4, CHRNA5, CHRNA6, CHRNA7, CHRNB1, CHRNB2, CHRNB3, CHRNB4, CHRNE, CHRNG, CHST1, CHST12, CHST15, CHST2, CITED2, CKB, CLCF1, CLCN3, CLDN10, CLDN11, CLDN15, CLEC12A, CLMN, CLN3, CLNK, CLU, CMKLR1, CMTM5, CNBP, CNR1, CNTRL, COBLL1, COL18A1, COL1A1, COL1A2, COL23A1, COL2A1, COL3A1, COL4A3, COL5A1, COL5A2, COL6A3, COL9A1, COLEC12, COX5B, COXFA4L3, CPE, CPED1, CPLX2, CPM, CRABP1, CREBBP, CRH, CRHR1, CRIP1, CRKL, CRTAC1, CRTAM, CRY1, CRYAB, CSF1, CSF1R, CSF2, CSF2RB, CSGALNACT1, CSPG4, CTBP2, CTC1, CTHRC1, CTLA4, CTNNB1, CTSB, CTSC, CTTN, CTTNBP2, CUL3, CUX1, CX3CR1, CXCL1, CXCL12, CXCL14, CXCL2, CXXC5, CYLD, CYP11A1, CYP17A1, CYP19A1, CYP1B1, CYTIP, DAB1, DAB2, DAB2IP, DAPP1, DBH, DCC, DCN, DCTN5, DDIT4, DHCR7, DHFR, DHRS9, DIABLO, DKK1, DLC1, DLG1, DLG2, DLG4, DLGAP1, DLL1, DLL3, DLX5, DMTN, DNAAF1, DNAH11, DNAH5, DNASE1L3, DNM1, DNM2, DNMT3B, DOCK10, DOCK2, DOCK4, DOCK5, DOK5, DOT1L, DPP4, DPPA4, DRD1, DRD2, DRD3, DSC1, DSCAM, DSCAML1, DSE, DST, DUSP4, DUSP6, DYNLL2, DYNLRB1, E2F1, E2F4, EBF1, ECE1, ECM1, EDEM1, EDEM3, EDIL3, EDNRA, EDNRB, EEF2, EFEMP1, EFTUD2, EGF, EGFR, EGLN3, EGR1, EHD1, EHD4, EIF3G, EIF5A, ELL2, ELN, ELOB, EMILIN1, EMP3, ENG, ENOPH1, ENPP2, ENPP5, ENPP6, EOMES, EP300, EPB41, EPB41L2, EPHA1, EPHA3, EPHB1, EPHB3, EPHB6, EPN2, ERBB2, ERBB3, ERBB4, ERCC3, ERG, ERN1, ESR1, ESR2, ESRRA, ESRRG, ETS1, EVI2A, EVI2B, EXOC6, EXT2, EYA4, F10, F12, F13A1, F2, F2R, F3, F5, FABP1, FABP4, FADD, FADS2, FADS3, FAM107A, FAM110D, FAM111A, FAM167B, FAM43A, FAM89A, FAS, FASLG, FBN1, FBXO2, FBXW11, FCER1A, FCER1G, FCGR1A, FCRLA, FERMT1, FES, FEZ1, FGB, FGD2, FGD3, FGF1, FGF10, FGF8, FGF9, FGFBP1, FGFR1, FGFR2, FGFR3, FGG, FGR, FKBP1A, FKBP5, FLI1, FLT1, FLT3LG, FMNL1, FMO1, FMO2, FN1, FNBP1, FOS, FOSL2, FOXC1, FOXC2, FOXF1, FOXO3, FOXP1, FOXP2, FOXS1, FRAS1, FRMD4A, FSCN1, FSHR, FST, FSTL1, FSTL3, FTH1, FURIN, FYB1, FYN, FZD1, G0S2, G6PC1, GAB2, GABBR1, GABRA1, GABRG1, GAD1, GADD45G, GAL, GALNTL6, GARNL3, GAS1, GAS7, GATA2, GATA3, GATAD2B, GCH1, GCHFR, GCLC, GDF5, GDI2, GEM, GFRA2, GGCX, GGT1, GIGYF1, GIMAP1, GIMAP5, GJA1, GJB5, GLI3, GLRA1, GLS2, GLUL, GNAI2, GNAI3, GNGT2, GP1BA, GP5, GP9, GPI, GPR171, GPR183, GPX1, GPX2, GPX3, GRAMD4, GRB14, GRB2, GREM1, GRIA2, GRIN1, GRIN2A, GRN, GSK3B, GSN, GSTA1, GSTO1, GSTP1, GTF2F1, GYS1, H1-2, H2AX, H2BC11, H2BC21, H3-4, H3C15, HAND1, HAND2, HAP1, HAUS1, HAUS8, HBA1, HBB, HBEGF, HCRTR2, HDAC1, HDAC2, HDAC3, HDAC4, HDAC5, HDAC7, HDAC9, HGF, HHEX, HIF1A, HIF1AN, HIGD1B, HIP1, HIPK2, HLA-DMB, HLA-DQA1, HLA-DQB1, HLA-DRB1, HLX, HMCN1, HMGA1, HMGA2, HMGB2, HMGCS1, HMOX1, HNF1A, HNF4A, HNRNPD, HNRNPH1, HOXA5, HOXB5, HOXB6, HPCA, HPGD, HR, HRAS, HS3ST4, HSD11B1, HSD17B2, HSD17B6, HSD3B7, HSF1, HSP90AA1, HSP90AB1, HSP90B1, HSPA4, HSPA5, HSPA6, HSPB1, HSPBAP1, HSPD1, HSPG2, HTATIP2, HTRA1, HTRA2, HTRA3, HTT, ICAM1, ICOS, ICOSLG, ID1, ID2, ID3, IDO2, IER3, IFIT2, IFIT3, IFNG, IFNGR1, IFT172, IFT20, IFT88, IGF1, IGF1R, IGF2, IGF2R, IGFBP3, IGFBP4, IGFBP5, IGFBP6, IGFBP7, IGFBPL1, IHH, IKBKB, IKZF1, IKZF2, IKZF3, IL10, IL12B, IL13, IL18, IL18R1, IL1B, IL1R1, IL1RN, IL2, IL21R, IL23A, IL23R, IL27RA, IL2RA, IL2RB, IL33R, IL4, IL4I1, IL4R, IL6, IL6R, IL6ST, IL7R, INHBA, INPP4A, INPP4B, INPP5D, INPP5J, INS, INSIG1, INSR, INVS, IREB2, IRF1, IRF2, IRF3, IRF4, IRF7, IRF8, ISG15, ISL1, ISLR2, ITCH, ITGA1, ITGA2B, ITGAV, ITGB1, ITGB3, ITGB5, ITGB7, ITGB8, ITK, ITPKB, ITPR1, ITPR2, ITPR3, ITSN1, JAG1, JAG2, JAK1, JAK2, JAK3, JARID2, JCHAIN, JSRP1, JUN, JUNB, JUND, JUP, KALRN, KANSL1, KAT2B, KCNA1, KCNAB1, KCNE1, KCNJ6, KCNMB1, KCNN4, KDR, KIAA0040, KIAA1217, KIF1B, KIF3B, KIF5A, KIF5B, KIT, KITLG, KL, KLF2, KLF4, KLKB1, KLRB1, KLRC2, KMT2A, KNG1, KPNA2, KPNB1, KRAS, KRT19, KRT8, LAIR1, LAMA1, LAMA2, LAMA3, LAMA4, LAMA5, LAMB1, LAMC1, LAMC3, LAPTM5, LASP1, LAT, LATS1, LAYN, LBH, LCAT, LCK, LCP2, LDB1, LDLR, LEF1, LEP, LEPR, LFNG, LGALS1, LGALS2, LGI4, LGMN, LGR4, LHCGR, LHFPL6, LIAS, LIF, LIG4, LIN28A, LIPA, LIPC, LIPE, LLGL1, LMBR1L, LMCD1, LMNA, LMO4, LMX1B, LOX, LPAR6, LPIN1, LPL, LRATD1, LRP1, LRP5, LRP6, LRRK1, LRRK2, LST1, LTA, LTB, LTBP3, LTC4S, LY6E, LY6H, LYN, LYPD1, LYST, LYZ, MAD1L1, MAD2L1, MAF, MAFB, MAFF, MAL, MAML1, MAN1C1, MAP1B, MAP2K1, MAP2K6, MAP4K4, MAP4K5, MAPK1, MAPK10, MAPK3, MAPK7, MAPK8, MAPK8IP1, MAPK8IP3, MAPT, MARK2, MATK, MAVS, MBP, MCTP1, MDK, MDM2, MECOM, MED1, MEF2C, MEIS2, MEN1, MERTK, MET, MFAP2, MFGE8, MFHAS1, MFNG, MGAT2, MGLL, MGP, MGRN1, MGST1, MGST2, MGST3, MITF, MKKS, MKS1, MKX, MLLT11, MLPH, MME, MMP3, MMRN1, MN1, MNAT1, MPDZ, MPZ, MRAP, MRTFB, MS4A2, MSC, MSH2, MT1E, MT1F, MT1G, MT2A, MTAP, MTHFR, MTOR, MUC1, MUC13, MUC16, MUC17, MUC19, MUC20, MUC21, MUC4, MUC7, MUCL1, MX1, MXD4, MYB, MYC, MYD88, MYF5, MYH10, MYH11, MYH9, MYL2, MYL4, MYLK, MYO1E, MYO1F, MYO1G, MYO5A, MYOF, MYRF, NAB2, NAPSA, NCK2, NCKAP1L, NCKAP5, NCOA1, NCOA3, NCOA6, NCOR1, NCOR2, NCR3, NCSTN, NDNF, NDRG1, NDUFS4, NEB, NECTIN2, NEDD4, NEDD4L, NEDD8, NEIL3, NEU2, NEUROD2, NEUROG1, NEXN, NF1, NFATC1, NFATC2, NFE2, NFIL3, NFIX, NFKB1, NFKB2, NFKBIA, NFKBID, NFKBIZ, NGLY1, NHERF1, NID1, NID2, NINJ2, NKX2-3, NKX2-5, NKX3-2, NKX6-1, NLGN1, NMBR, NOD2, NOG, NOS3, NOSTRIN, NOTCH1, NOTCH3, NPAS1, NPAS4, NPC1, NPHS1, NPLOC4, NPPA, NPR3, NQO1, NR1H2, NR1H3, NR2F2, NR3C1, NR4A1, NR4A2, NR4A3, NR5A1, NR5A2, NRAS, NRG1, NRIP1, NRP1, NRP2, NRTN, NRXN3, NSF, NSG1, NSMCE4A, NTF3, NTM, NTRK1, NTRK2, NTRK3, NUCLEOLIN, NUMA1, NXN, NXPE3, OCA2, OGG1, OLFML2A, OLFML2B, ONECUT2, OSBPL5, OSGIN1, OSR1, OSTN, OTX1, OTX2, P2RY1, P2RY14, P4HA1, PABPC1L, PAFAH1B1, PAICS, PAK1, PAPPA, PAQR7, PARK7, PAWR, PAX6, PAX8, PAXIP1, PBX1, PBX3, PCDH9, PCDHGA1, PCDHGA10, PCDHGA11, PCDHGA12, PCDHGA2, PCDHGA3, PCDHGA4, PCDHGA5, PCDHGA6, PCDHGA7, PCDHGA8, PCDHGA9, PCDHGB1, PCDHGB2, PCDHGB3, PCDHGB4, PCDHGB6, PCDHGB7, PCDHGC3, PCK1, PCSK1, PCSK5, PCSK6, PCSK9, PDCD1, PDE1A, PDE2A, PDE3B, PDE4B, PDE6B, PDE7B, PDGFA, PDGFB, PDGFRA, PDGFRB, PDIA3, PDPK1, PER1, PERP, PEX5L, PF4, PFKFB3, PFKL, PGF, PHACTR1, PHC2, PHLDA2, PHOX2A, PID1, PIGL, PIK3CA, PIK3CD, PIK3IP1, PIK3R1, PIK3R3, PIK3R5, PIM1, PITPNC1, PITX2, PKD1, PKD2, PKDCC, PKHD1L1, PKLR, PKP2, PKP3, PLA2G5, PLAC8, PLAU, PLAUR, PLCB4, PLCE1, PLCG1, PLCG2, PLEK, PLEKHA4, PLEKHM1, PLIN2, PLK1, PLTP, PLXDC1, PLXDC2, PLXNA2, PMAIP1, PMEPA1, PML, PMP22, PNMT, PNP, POLD4, POLL, POLR2A, POLR2E, POLR2F, POLR2I, POLR2L, POMC, POR, POSTN, POT1, POU2AF1, POU3F1, POU3F3, POU4F1, POU6F2, PPARA, PPARD, PPARG, PPBP, PPIB, PPM1G, PPM1K, PPP1CA, PPP1CC, PPP1R15A, PPP1R1B, PPP1R9B, PPP2R2C, PPP3CA, PRDM8, PREX2, PRICKLE1, PRKACA, PRKACG, PRKAR1A, PRKAR1B, PRKAR2A, PRKCA, PRKCB, PRKCD, PRKCE, PRKCI, PRKCQ, PRKCZ, PRKDC, PRKG1, PRKN, PRLR, PRNP, PROC, PRODH, PROK2, PROM1, PROS1, PROX1, PRPF40B, PRSS23, PRTFDC1, PSEN1, PSIP1, PSMD14, PSMD2, PSTPIP2, PTCH1, PTEN, PTGDS, PTGER1, PTGER3, PTGES3, PTGIR, PTGS1, PTGS2, PTHLH, PTK2, PTK2B, PTN, PTPN11, PTPN22, PTPN6, PTPRC, PTPRE, PTPRJ, PTPRM, PTPRS, PXN, PYGL, QKI, QPRT, QSOX1, RAB15, RAB27B, RAB3A, RAB5B, RAB6A, RAC1, RAD51, RAF1, RAI1, RAI14, RALBP1, RALGDS, RAMP1, RAP1GAP, RAPGEF5, RARA, RARB, RASA3, RASAL1, RASSF8, RASSF9, RB1, RBFOX1, RBL1, RBM19, RBMS3, RBP4, RBPMS, REL, RELA, RELB, RELN, REN, REP15, RFLNA, RGCC, RGS1, RGS14, RGS2, RGS5, RGS6, RHAG, RHOA, RHOC, RHOG, RHOH, RHOQ, RING1, RND1, RNF125, RNF43, RNF8, ROBO1, ROBO3, RORA, RPA1, RPAP2, RPE65, RPH3A, RPH3AL, RPL3, RPL7A, RPS27A, RPS6KB1, RPTOR, RRAS2, RSAD2, RSPO1, RSPO2, RSPO3, RTKN, RTKN2, RUNX1, RUNX1T1, RUNX2, RUNX3, RUVBL1, RUVBL2, RXRA, RXRG, RYK, RYR1, S100A10, S100A4, S100A6, SALL4, SAMD4A, SAR1B, SARDH, SATB1, SBSPON, SCARB1, SCN1B, SCO2, SCT, SCUBE1, SDK1, SEC14L2, SELP, SELPLG, SEMA3A, SEMA3D, SEMA5A, SERPINA1, SERPINC1, SERPINE2, SERPINF1, SERPINF2, SERPING1, SERPINI1, SESN3, SF1, SFN, SFRP1, SFRP2, SGPL1, SH2B1, SH2B3, SH2D1B, SH2D2A, SH3PXD2B, SHANK3, SHARPIN, SHC1, SHH, SHMT1, SIGMAR1, SIN3A, SIN3B, SIRT1, SIX1, SKI, SLA, SLA2, SLAMF1, SLC11A2, SLC12A1, SLC12A9, SLC16A3, SLC16A9, SLC17A1, SLC17A3, SLC18A2, SLC22A11, SLC22A12, SLC22A15, SLC22A5, SLC26A4, SLC27A5, SLC2A2, SLC2A3, SLC2A6, SLC2A9, SLC30A10, SLC34A1, SLC34A3, SLC38A11, SLC39A1, SLC3A2, SLC43A1, SLC4A11, SLC4A4, SLC5A2, SLC6A15, SLC6A19, SLC8A1, SLCO2B1, SLCO3A1, SLFN5, SLIT2, SLIT3, SLK, SMAD1, SMAD2, SMAD3, SMAD4, SMAD6, SMAD7, SMARCA4, SMARCB1, SMARCC1, SMARCD1, SMC3, SMC6, SMIM5, SMOX, SNAI1, SNAP25, SNCA, SNRPB, SNRPD1, SNRPD2, SNRPD3, SNRPE, SNTA1, SNTB1, SNX9, SOCS1, SOCS2, SOCS3, SOD3, SOS1, SOST, SOSTDC1, SOX11, SOX18, SOX4, SP1, SP100, SPARC, SPECC1, SPHK1, SPI1, SPINT2, SPNS2, SPOCK2, SPP1, SPRY1, SPRY2, SPTA1, SPTBN1, SQSTM1, SRC, SS18, SSPN, ST3GAL2, ST3GAL4, ST3GAL6, STAB1, STAG1, STAT1, STAT3, STAT4, STAT5A, STAT5B, STAT6, STIM1, STING1, STK11, STK17B, STK24, STK3, STMN1, STMN2, STN1, STRA6, STRN, STRN3, STUB1, STX1A, STX5, STXBP6, SULF1, SUMO1, SUMO2, SUMO4, SUPT4H1, SYK, SYNE2, SYNGAP1, SYNJ1, SYNJ2, SYNPO, SYT1, SYTL2, TAC1, TACR1, TAGLN, TAL1, TAMALIN, TBX1, TBX18, TBX20, TBX21, TBX3, TCEA1, TCF21, TCF3, TCF4, TCF7, TCF7L2, TCIM, TCL1A, TDO2, TERF1, TERF2, TERF2IP, TERT, TESPA1, TFAP2A, TFAP2B, TFB1M, TFPI, TFRC, TGDS, TGFB1, TGFB2, TGFB3, TGFBI, TGFBR1, TGFBR2, TGFBR3, TGM2, THAP7, THBD, THBS1, THBS3, THRA, THRB, THSD1, THSD7A, TIAM1, TINF2, TLCD2, TLE1, TLR4, TMBIM1, TMEM176B, TMOD1, TMTC1, TMTC2, TNF, TNFAIP3, TNFRSF12A, TNFRSF13B, TNFRSF18, TNFRSF1B, TNFRSF25, TNFRSF4, TNFRSF9, TNFSF11, TNFSF12, TNFSF14, TNFSF4, TNIP1, TNNC1, TNNT2, TNR, TNS1, TOM1L2, TOX, TOX2, TP53, TP63, TP73, TPD52L1, TPI1, TRABD2B, TRAF1, TRAF2, TRAF3, TRAF6, TRIM25, TRIM47, TRIO, TROAP, TRPA1, TRPS1, TSHZ2, TSPAN1, TSPAN15, TUBA1A, TUBB6, TXK, TYMP, TYMS, TYROBP, UBA52, UBC, UBE2C, UBE2D2, UBE2D3, UBE2I, UBE2L6, UBE2N, UBE3A, UBE4B, UNC5B, UNC5C, UPB1, UPP1, USF1, USH1C, USP15, USP25, UTRN, UXS1, VAMP1, VANGL2, VAV1, VAV3, VCAM1, VCAN, VCL, VCP, VDR, VEGFA, VHL, VILL, VIM, VLDLR, VWA1, VWF, WASF1, WDR5, WDR5B, WFDC2, WNK1, WNT3, WNT4, WNT5A, WNT8B, WNT9B, WT1, WWTR1, XCL1, XRCC5, XRCC6, YWHAB, YWHAE, YWHAZ, ZAP70, ZBTB16, ZC3H12A, ZEB1, ZEB2, ZFAT, ZFHX4, ZFP36, ZFPM1, ZFPM2, ZNF804A, ZRANB1

Column: mmc8.xlsx-Table_S7-Unnamed_8
Caption: loci1 and identified 183 apparently novel loci, spanning the variant frequency spectrum (STAR Methods; **Table S7**)  Table S7. Genome-wide significant loci for 14 endpoints identified in the all-biobank meta-analyses in GBMI, related to Figure 5
Genes (251): A1CF, AAK1, ABO, ADAMTS8, ADAP1, ADGRE3, ADORA1, AFAP1, AHI1, ALDH16A1, ALDH2, ANGPT1, ANGPTL7, AOPEP, APOA5, APOE, ARFRP1, ARHGEF12, ARID1A, ASXL1, ATG5, ATP2B1, BACH2, BAG3, BCAS3, BCL2, BCL2L11, BCL2L12, BICC1, BLK, BORCS5, CADM2, CAMK2G, CASZ1, CCDC13, CD226, CD247, CD28, CDHR3, CELSR2, CENPQ, CEP43, CHEK2, CHRNA3, CHRNA4, CLEC16A, COL15A1, COL16A1, COL4A1, CUX2, CYP2A6, D2HGDH, DGLUCY, DNM2, DOCK3, DSP, EEFSEC, EHMT1, EIF3L, EPB41L4A, ERI1, F11, F2, F5, F7, FADS1, FADS2, FAM13A, FAM227B, FAM53B, FBXO38, FCGRT, FERMT2, FGG, FMNL2, FNDC3B, FOXK1, FPR3, FTO, GALNT17, GAS7, GCKR, GDF7, GGACT, GLB1, GMEB2, GNAS, GRK5, GSDMB, GTF2E2, HAUS6, HCRTR2, HDAC7, HIC1, HLA-DQA1, HNF1B, HNF4A, HNF4G, HSP90AA1, HTR4, IGF1R, IL13, IL18R1, IL2RA, IL33R, IL4R, IL6R, INHBC, INSR, IRAG1, ITPKB, IVD, JAZF1, KALRN, KYNU, LHPP, LILRB2, LMO7, LPA, LPP, LRP2, LRRC37B, LTBR, MAML3, MAMSTR, MAPKAPK5, MAPT, ME3, MECOM, MLXIPL, MRC2, MTMR11, MTRFR, MYOC, NAA38, NAV3, NCALD, NCOA1, NDFIP1, NEK6, NEURL1, NPC1, NPNT, NRG1, NRXN1, NSD1, OR10J5, OTULINL, OVOL1, PCNX2, PDE1A, PDE3A, PDE7B, PEX14, PIGL, PKD2, PLA2G6, PLAU, PLCE1, PLCG2, PLEK, PLEKHA7, PLXNC1, PNPLA3, POLG2, PPARG, PPHLN1, PRKCE, PROC, PRR5L, PTK7, PTPRK, RAB24, RAD51B, RARB, RASGEF1A, RIN3, RORA, RTL1, RUNX3, SAMD4A, SCARA5, SDCCAG8, SDF4, SERPINA1, SERPINE2, SFMBT1, SH3PXD2A, SHLD2, SIK3, SIX6, SLC16A9, SLC17A1, SLC22A12, SLC22A7, SLC2A9, SLC39A8, SLC44A2, SLC4A7, SLMAP, SMAD3, SMG6, SNX29, SPATS2L, SPDL1, SRSF3, STAB2, STAT5B, STAT6, STAU2, STN1, STX1B, SUGCT, SYMPK, TACC2, TBL1XR1, TC2N, TCF12, TEF, TERT, TG, THOP1, THSD4, THSD7A, TLR1, TMCO1, TMEM171, TNFAIP8, TNFRSF8, TNPO3, TNRC18, TRAIP, TRDN, TRIM31, TSPAN15, TSPAN8, TTC28, VTA1, VWF, WBP11, WDPCP, XRN1, ZBTB25, ZC3H12D, ZDHHC12, ZFHX3, ZFPM2, ZKSCAN1, ZNF365, ZNF827, ZSCAN5A
